Paper: PMC12901350
Gene lists read by software from the paper's tables and supplementary files (Rummagene). Names were converted to human gene symbols, whatever the organism studied; row order is not kept.

Column: Table1.xlsx-Table_S1-Unnamed_1
Genes (19): FLNC, ACTN2, TNNT2, PLN, ACTC1, MYL2, JPH2, MYL3, OBSCN, CSRP3, FHOD3, MYBPC3, MYH7, TTN, ALPK3, KLHL24, TNNI3, TRIM63, TPM1
